Paper: PMC9944987
Source: Rummagene, which extracts columns of genes from supplementary tables. Genes are given as human symbols even where the study used another organism, and not in the table's order.

Column: or-49-03-08500.nxml--A_Class_I
Caption: involvement in the mechanistic and physiological processes of digestive system cancers is summarized in **Table I**  Expression, clinical significance and physiological roles of four classes of UBEs in digestive system cancersNameUBE2AUBE2BUBE2D1UBE2IUBE2L3UBE2NB, Class IIUBE2CUBE2MUBE2Q1UBE2Q2UBE2V1C, Class IIIUBE2SUBE2TD, Class IVUBE2OUBE2Z
Genes (15): UBE2C UBE2D1 UBE2V1 UBE2B UBE2Q2 UBE2Z UBE2Q1 UBE2T UBE2A UBE2N UBE2L3 UBE2I UBE2S UBE2M UBE2O
